Paper: PMC9065321
Source: Rummagene, which extracts columns of genes from supplementary tables. Genes are given as human symbols even where the study used another organism, and not in the table's order.

Column: RA-009-C9RA02985K.nxml--Class
Caption: class III (SIRT1-7), and class IV containing a single isoform (HDAC11).9,10 As shown in **Table 1**  Classification of histone deacetylases (HDACs) enzymesaClass I (Zn2+-dependent)HDAC2HDAC3HDAC8Class IIa (Zn2+-dependent)HDAC5HDAC7HDAC9Class IIb (Zn2+-dependent)HDAC10Class III (NAD+-dependent)SIRT2SIRT3SIRT4SIRT5SIRT6SIRT7Class IV (Zn2+-dependent)
Genes (13): HDAC10 HDAC2 HDAC3 HDAC5 HDAC7 HDAC8 HDAC9 SIRT2 SIRT3 SIRT4 SIRT5 SIRT6 SIRT7

Column: RA-009-C9RA02985K.nxml--Member
Genes (5): HDAC1 HDAC11 HDAC4 HDAC6 SIRT1
